Paper: PMC8161445
Gene lists read by software from the paper's tables and supplementary files (Rummagene). Names were converted to human gene symbols, whatever the organism studied; row order is not kept.

Column: antibodies-10-00020.nxml--Target
Caption: ADCs [8,9,10]. The characteristics of the FDA-approved ADCs and their PK are described in **Table 1**  FDA approved ADCs and their characteristicsCD33CD30CD22CD79bHER2Nectin-4Trop-2BCMA
Genes (5): CD22, CD33, ERBB2, TNFRSF17, TNFRSF8
